Source: Rummagene, which extracts columns of genes from supplementary tables. Genes are given as human symbols even where the study used another organism, and not in the table's order.

Genes (7): ADA2, DOCK8, HAX1, LRBA, MEFV, MPO, STAT1
Column: diagnostics-15-01879.nxml-Table_1-Affected_Gene

Paper: PMC12346397
